Source: Rummagene, which extracts columns of genes from supplementary tables. Genes are given as human symbols even where the study used another organism, and not in the table's order.

Genes (101): COL4A1 CDK5RAP2 FZD4 GLDC SCN2A KCNQ2 UGT1A4 PNKP ZDHHC9 PIGQ ABCC8 CHD2 TLR1 NRXN1 CLCN1 ALMS1 SCN1A GRIN2A ALDH7A1 SCN10A DHCR7 SUCLG1 CPT1B SZT2 GLRA1 GRIN2B GCSH KCNJ12 SLC19A3 CFTR RYR2 MEFV AVPR2 TTN GRIN2C CHD8 ITPR1 WDR62 CACNA1E MAGI2 MAF MBD5 DLX6 PON1 ADK ADGRV1 COL4A2 GSN DUOX2 INSR ALG13 HMBS PC NSD1 SCN8A PLA2G6 PIGN FLNA PDE6C ATN1 DYSF SETX HFE KANSL1 CHRNA4 SOWAHA NT5C3A BEST1 GUCY2D KCNJ10 NRXN3 CACNA1A AKT1 KIF21A HCN3 ALDOA EWSR1 KCNC1 TRPM2 CCBE1 NAGLU ALDH4A1 ACADSB KCNH5 MLC1 LINS1 MKKS F11 RECQL4 TNK2 MED13L GABRG2 ATP7A ARID1A CNTNAP2 GNAO1 SLC25A22 LRP5 ACADM ATP13A2 DOCK7
Column: Data_Sheet_1.docx-0-Gene
Caption: was used for neurodevelopmental disorders, and a customized gene panel comprising 173 candidate genes (**Supplementary Table 1**)  Click here for additional data file

Genes (12): SCN8A GRIN2A SCN2A ZDHHC9 ALG13 GLRA1 ALDH7A1 GNAO1 KCNC1 ITPR1 CACNA1E CACNA1A
Column: fneur-11-00612.nxml--Gene
Caption: had shown no symptoms similar to their children. The upgraded variants are described in **Table 1**  Characteristics of the newly identified pathogenic or likely pathogenic variants according to the ACMG/AMP guidelinesSCN2AZDHHC9ITPR1GLRA1CACNA1AALG13CACNA1EALDH7A1GNAO1SCN8AGRIN2AKCNC1

Paper: PMC7338758
